Paper: PMC10073301
Gene lists read by software from the paper's tables and supplementary files (Rummagene). Names were converted to human gene symbols, whatever the organism studied; row order is not kept.

Column: 41419_2023_5737_MOESM22_ESM.xlsx-Feuil1-Unnamed_2
Caption: a cut-off of p < 0.05. Detailed experimental values are reported in Supplemental Data **7**  Supplementary Dataset 7
Genes (257): AAAS, ABCD3, ACSL3, ALDH18A1, ALYREF, ANO6, ATP13A1, ATP5PB, ATP5PO, ATP6AP1, ATP6AP2, ATP6V1F, BAG6, BAIAP2, BAIAP2L1, BOLA2, BSG, BUB3, BUD23, C11orf98, C2CD2L, CAPRIN1, CCDC124, CCDC137, CCDC47, CCDC59, CCDC86, CCNB1, CCT4, CCT6A, CCT7, CDC73, CHTF8, CHTOP, CIRBP, CISD2, CKAP2, CKAP4, CLCC1, CMAS, COPA, COPE, COX5A, CSNK1D, CSNK1E, CSRP2, CUTC, DAD1, DDOST, DDX17, DDX21, DDX3X, DDX5, DDX6, DHRS7, DIP2B, DNAJA3, DNAJC2, DNMT1, EDF1, EEF1E1, EGLN1, ELAVL1, EMC1, EMC2, EMC3, EMD, EMG1, ERLIN2, EWSR1, FARSA, FAU, FBL, FSD1, FUS, FXR2, GK, GNL3, GPAT4, H3C15, HBS1L, HMGA1, HMGN1, HMOX2, HNRNPC, HNRNPD, HNRNPU, HNRNPUL2, HSP90AA1, HSP90AB1, ITPA, KHDRBS1, KIFC1, KPNA2, LANCL2, LMNA, LMNB1, LMNB2, LONP1, LRPPRC, LRRC47, LUC7L, LUC7L2, LUC7L3, MAGT1, MAP7, MCM3, METTL17, MEX3D, MMGT1, MORF4L2, MOSPD2, MPG, MRPL14, MRPL34, MRPL46, MRPL48, MRPL55, MRPS11, MRRF, MTDH, MTHFD1, MTHFD2, MVB12A, NDUFS4, NGDN, NOL6, NONO, NOP16, NOP53, NSA2, NUDT16L1, NUP155, NUSAP1, PABPC4, PCLAF, PDIA3, PEG10, PGRMC2, PHGDH, PIN4, PLD3, PNKP, POM121, PPAN, PPIL2, PPP2R1A, PRKDC, PRPS1, PTPN1, PUM3, RAB11A, RAB7A, RAMAC, RBM14, RBM15, RBM42, RCC1, RCC2, RECQL, REEP4, RNMT, RPL10A, RPL12, RPL13, RPL14, RPL15, RPL17, RPL18, RPL18A, RPL22, RPL23, RPL23A, RPL24, RPL26, RPL27, RPL27A, RPL28, RPL30, RPL31, RPL32, RPL34, RPL35, RPL36, RPL37A, RPL6, RPL7A, RPL8, RPN1, RPN2, RPS10, RPS12, RPS14, RPS15, RPS18, RPS19, RPS19BP1, RPS20, RPS23, RPS26, RPS27, RPS28, RPS4X, RPS6, RPS7, RPS8, RRP1, RRP12, RRP1B, RRP7A, RRP8, SEC11A, SEC22B, SEC23B, SEC24B, SEC24C, SFPQ, SHMT2, SLC9A1, SNU13, SPCS2, SRP14, SRPRA, SRPRB, STT3B, SURF4, TARS2, TBC1D20, THYN1, TMED10, TMEM109, TMPO, TMX1, TOR1AIP1, TRIM2, TSR1, TUBB2B, TUSC3, TXLNA, UBE2S, UBL4A, UBXN4, UNG, UTP18, VEZT, VMA12, VMA21, VPS37B, VRK2, WIPF2, YBX1, YBX3, YRDC, YTHDF2, YTHDF3, ZC3H15, ZNF787

Column: 41419_2023_5737_MOESM22_ESM.xlsx-Summary-Unnamed_2
Caption: a cut-off of p < 0.05. Detailed experimental values are reported in Supplemental Data **7**  Supplementary Dataset 7
Genes (1472): AAAS, AASDHPPT, ABCD3, ABCE1, ABCF1, ABCF2, ABI1, ABLIM1, ACACA, ACACB, ACAT1, ACBD3, ACIN1, ACLY, ACOT1, ACSL3, ACTB, ACTL6A, ACTN4, ACTR1A, ADAR, ADD1, ADD3, ADNP, ADRM1, ADSL, AFDN, AGFG1, AGO2, AHCTF1, AHCY, AHCYL2, AHNAK, AHSA1, AIF1L, AIMP1, AIMP2, AKAP12, ALDH18A1, ALDH1A2, ALDH3A2, ALG5, ALYREF, ANK2, ANK3, ANKHD1, ANKLE2, ANKRD17, ANKS1A, ANO6, ANXA2, AP2A1, AP2B1, AP3B1, AP3D1, AP3M1, AP3S1, APEX1, ARCN1, ARF1, ARF4, ARFGAP1, ARFGAP2, ARGLU1, ARHGAP1, ARHGAP35, ARHGEF2, ARID3B, ARL1, ARL6IP5, ARPIN, ASCC3, ASNS, ATAD3A, ATG2B, ATP13A1, ATP1A1, ATP1B3, ATP2A2, ATP2B1, ATP5F1A, ATP5F1B, ATP5F1C, ATP5MG, ATP5MK, ATP5PB, ATP5PO, ATP6AP1, ATP6AP2, ATP6V0A1, ATP6V1A, ATP6V1B2, ATP6V1F, ATRX, ATXN10, ATXN2, ATXN2L, AUP1, AURKB, BAG6, BAIAP2, BAIAP2L1, BAZ1A, BAZ1B, BCAP31, BCAS2, BCCIP, BCLAF1, BLVRA, BMS1, BOD1L1, BOLA2, BPNT1, BRAP, BRD2, BRD3, BRD4, BRI3BP, BRIX1, BSG, BUB3, BUD23, BUD31, BYSL, C11orf98, C19orf47, C19orf53, C1QBP, C1orf52, C2CD2L, CACYBP, CAD, CALD1, CALM3, CAMK2D, CAMLG, CAMSAP1, CAND1, CANX, CAP1, CAPRIN1, CAPZA1, CAPZB, CAST, CBR1, CBS, CC2D1A, CCAR1, CCAR2, CCDC124, CCDC137, CCDC25, CCDC43, CCDC47, CCDC59, CCDC85C, CCDC86, CCNB1, CCNK, CCNT1, CCT2, CCT3, CCT4, CCT5, CCT6A, CCT7, CCT8, CD2AP, CDC23, CDC27, CDC37, CDC5L, CDC73, CDCA5, CDCA8, CDK1, CDK12, CDK2, CDK5, CDK9, CDKAL1, CDKN2AIP, CDV3, CEBPZ, CENPV, CEP170, CEP43, CFAP20, CFL1, CHAF1B, CHD4, CHD8, CHERP, CHID1, CHLSN, CHMP2B, CHMP4B, CHMP5, CHTF8, CHTOP, CIAPIN1, CIRBP, CISD2, CKAP2, CKAP4, CKAP5, CKMT1A, CLCC1, CLIC1, CLINT1, CLPB, CLPTM1, CLTC, CMAS, CNN3, CNOT1, COASY, COPA, COPB1, COPB2, COPE, COPG2, COPS2, COPS3, COPS4, CORO1B, CORO1C, COX5A, CPNE3, CPSF1, CPSF3, CPSF6, CPSF7, CRIPT, CRK, CRKL, CS, CSDE1, CSE1L, CSK, CSNK1A1, CSNK1D, CSNK1E, CSNK2B, CSRP2, CSTB, CSTF3, CSTPP1, CTCF, CTNND1, CTPS1, CTTN, CUL4B, CUTC, CWF19L1, CYB5R3, CYBA, CYCS, CYFIP2, DACH1, DAD1, DARS1, DBN1, DBNL, DCTN1, DCTN2, DCTPP1, DDB1, DDOST, DDRGK1, DDX1, DDX10, DDX17, DDX18, DDX19A, DDX21, DDX23, DDX24, DDX27, DDX39B, DDX3X, DDX42, DDX46, DDX47, DDX5, DDX50, DDX52, DDX54, DDX56, DDX6, DEK, DENR, DHCR7, DHFR, DHRS7, DHX15, DHX29, DHX30, DHX37, DHX38, DHX9, DIDO1, DIP2A, DIP2B, DIS3, DKC1, DLG3, DLGAP5, DMAP1, DNAJA1, DNAJA2, DNAJA3, DNAJB1, DNAJC2, DNAJC7, DNAJC8, DNAJC9, DNM1L, DNM2, DNMT1, DNTTIP2, DOCK7, DPYSL2, DPYSL3, DPYSL4, DPYSL5, DRG1, DSP, DUT, DVL2, DVL3, DYNC1H1, DYNLL2, DYNLRB1, EBNA1BP2, ECD, ECH1, ECHDC1, EDC3, EDC4, EDF1, EEF1A1, EEF1B2, EEF1D, EEF1E1, EEF1G, EEF2, EFHD2, EFTUD2, EGLN1, EIF1, EIF2A, EIF2D, EIF2S1, EIF2S2, EIF2S3, EIF3A, EIF3B, EIF3C, EIF3D, EIF3E, EIF3F, EIF3G, EIF3I, EIF3L, EIF4A1, EIF4A3, EIF4B, EIF4E, EIF4G1, EIF4G2, EIF4G3, EIF4H, EIF5, EIF5A, EIF5B, ELAVL1, ELOA, ELOC, ELP1, ELP5, ELP6, EMC1, EMC2, EMC3, EMC4, EMC7, EMD, EMG1, EML4, ENAH, ENO1, ENSA, EPB41, EPB41L2, EPB41L3, EPPK1, EPRS1, EPS15, EPS15L1, ERBIN, ERH, ERLIN2, ESYT1, ESYT2, ETF1, ETFA, EWSR1, EXOC4, EXOSC10, EXOSC2, EXOSC3, EXOSC4, EXOSC6, EXOSC7, EXOSC8, EZR, FAM107B, FAM120B, FAM50A, FAM91A1, FAR1, FARSA, FARSB, FASN, FAU, FBL, FEN1, FERMT2, FHL1, FIP1L1, FKBP3, FKBP4, FLNA, FLNB, FLOT2, FLYWCH2, FRG1, FSD1, FTSJ3, FUBP1, FUBP3, FUS, FXR1, FXR2, G3BP1, G3BP2, G6PD, GAPDH, GAPVD1, GART, GATAD2A, GATAD2B, GCN1, GEMIN4, GEMIN5, GFPT1, GIGYF2, GK, GLUD1, GLYR1, GMPS, GNAS, GNB2, GNL2, GNL3, GPAT4, GPATCH1, GPKOW, GRWD1, GSK3A, GSK3B, GSPT1, GSTO1, GTF2E2, GTF2F1, GTF2F2, GTF2I, GTF3C4, GTF3C5, GTPBP1, GTPBP4, GTSE1, H1-0, H1-10, H1-2, H2AC14, H2AZ2, H2BC13, H2BC21, H3C15, H4C1, HACD3, HADHB, HARS1, HAUS4, HAUS5, HAUS6, HBS1L, HCFC1, HDAC2, HDDC2, HDGF, HDGFL2, HDLBP, HEATR1, HLA-A, HLA-C, HLCS, HM13, HMGA1, HMGA2, HMGB2, HMGN1, HMOX2, HNRNPA0, HNRNPA1, HNRNPA2B1, HNRNPA3, HNRNPAB, HNRNPC, HNRNPD, HNRNPDL, HNRNPF, HNRNPH1, HNRNPH3, HNRNPK, HNRNPL, HNRNPLL, HNRNPM, HNRNPR, HNRNPU, HNRNPUL1, HNRNPUL2, HP1BP3, HSD17B10, HSD17B12, HSD17B4, HSP90AA1, HSP90AB1, HSP90B1, HSPA14, HSPA1B, HSPA5, HSPA8, HSPA9, HSPD1, HSPH1, IARS1, IBA57, IBTK, IFIT5, IGF2BP1, IGF2BP2, IGF2BP3, IK, IKBIP, ILF2, ILF3, ILKAP, IMMT, IMPDH2, INA, INTS12, IPO7, IQGAP1, IRAK1, IRS4, ISYNA1, ITPA, ITSN1, JMJD1C, JPH1, JPT1, JUP, KARS1, KATNA1, KCTD15, KDELR1, KDM1A, KDM3B, KEAP1, KHDRBS1, KHSRP, KIAA1143, KIF11, KIF23, KIF2A, KIF4A, KIF5B, KIFC1, KLC1, KLC2, KLF16, KPNA1, KPNA2, KPNB1, KRR1, KRT1, KRT10, KRT18, KRT2, KRT9, KTN1, LANCL1, LANCL2, LARP1, LARP4, LARP4B, LARP7, LARS1, LAS1L, LASP1, LBR, LCP1, LDHA, LDHB, LEMD3, LENG8, LIG3, LIMA1, LLPH, LMAN1, LMNA, LMNB1, LMNB2, LONP1, LPP, LRBA, LRPPRC, LRRC40, LRRC47, LRRC49, LRRC59, LRRFIP1, LRWD1, LSM12, LSM14A, LSM14B, LTV1, LUC7L, LUC7L2, LUC7L3, LUZP1, LYAR, LYPLAL1, MACF1, MACO1, MACROH2A1, MAGED2, MAGT1, MAP1B, MAP2K1, MAP3K20, MAP4, MAP4K5, MAP7, MAP7D1, MAP7D3, MAPK13, MAPRE1, MAPRE2, MAPT, MARCKS, MARK2, MARK3, MAT2A, MATR3, MAVS, MAZ, MBD3, MCAT, MCCC1, MCCC2, MCM2, MCM3, MCM4, MCM5, MCM6, MCM7, MCRIP1, MDC1, MDH2, MED1, METAP2, METTL17, MEX3D, MFAP1, MID1, MKI67, MMGT1, MOGS, MORC2, MORF4L1, MORF4L2, MOSPD2, MOV10, MPG, MRE11, MRGBP, MRPL14, MRPL16, MRPL34, MRPL40, MRPL46, MRPL48, MRPL55, MRPS11, MRRF, MRTFB, MRTO4, MSANTD2, MSH2, MSH6, MTA1, MTA2, MTDH, MTHFD1, MTHFD1L, MTHFD2, MTMR6, MTMR9, MTREX, MVB12A, MYBBP1A, MYH9, MYL12A, MYO1E, MYO6, NAA10, NAA15, NAA35, NAA50, NACA, NAE1, NAMPT, NAP1L1, NAP1L4, NARS1, NASP, NAT10, NBN, NCAPG, NCAPH, NCKAP1, NDC1, NDUFA12, NDUFA9, NDUFS1, NDUFS3, NDUFS4, NDUFV2, NEDD1, NEK9, NELFE, NGDN, NHERF2, NHLRC2, NIFK, NKRF, NLE1, NME1, NME2, NMT1, NOB1, NOC2L, NOC3L, NOC4L, NOL10, NOL6, NOL7, NOLC1, NONO, NOP14, NOP16, NOP2, NOP53, NOP56, NOP58, NOPCHAP1, NOSIP, NPEPPS, NPLOC4, NPM1, NPM3, NSA2, NSD3, NSDHL, NSF, NSFL1C, NSUN2, NTPCR, NUCLEOLIN, NUDC, NUDT16L1, NUDT21, NUDT5, NUFIP2, NUMA1, NUMBL, NUP133, NUP153, NUP155, NUP205, NUP214, NUP50, NUP54, NUP62, NUP88, NUP93, NUP98, NUSAP1, NXF1, OAT, OCIAD1, OCLN, OCRL, OGT, ORC2, ORMDL2, OSBPL8, PA2G4, PABPC1, PABPC4, PABPN1, PAICS, PAK1IP1, PAK2, PAK4, PALD1, PAPOLA, PARG, PARP1, PC, PCBP1, PCBP2, PCCA, PCCB, PCLAF, PCM1, PCMT1, PCNA, PCNP, PCYT1A, PDAP1, PDCD11, PDCD5, PDCD6IP, PDIA3, PDIA6, PDLIM1, PDLIM5, PDS5A, PDS5B, PDZD8, PEBP1, PEG10, PES1, PEX14, PEX19, PFDN2, PFDN5, PFKL, PFKM, PFKP, PFN1, PGAM1, PGAM5, PGRMC1, PGRMC2, PHAX, PHB1, PHB2, PHF3, PHF6, PHGDH, PIH1D1, PIN4, PIP4K2C, PKM, PLCB3, PLD3, PLEKHA1, PLIN3, PLK1, PLRG1, PLS3, PML, PNKP, POGLUT1, POLD1, POLDIP3, POLR2H, POM121, POP1, PPA1, PPAN, PPIA, PPIB, PPIL2, PPIL4, PPIP5K2, PPM1G, PPP1CA, PPP1CB, PPP1CC, PPP1R10, PPP2R1A, PPP2R2A, PPP4C, PPP6C, PPP6R3, PRC1, PRDX1, PRDX2, PRDX3, PRDX6, PREB, PRKAR2A, PRKDC, PRMT1, PRMT5, PRMT7, PRPF19, PRPF3, PRPF31, PRPF38B, PRPF4, PRPF40A, PRPF6, PRPF8, PRPS1, PRPSAP2, PRRC2A, PRRC2C, PRUNE1, PSIP1, PSMC1, PSMC2, PSMC3, PSMC4, PSMC5, PSMD1, PSMD11, PSMD13, PSMD2, PSMD3, PSMD4, PSMD6, PSMD8, PSME3, PSPC1, PTBP1, PTPN1, PTPN11, PTPN13, PTPN2, PUF60, PUM3, PUS7, PXN, PYGL, PYM1, RAB11A, RAB14, RAB18, RAB1B, RAB3GAP1, RAB3GAP2, RAB5C, RAB6A, RAB7A, RABL3, RABL6, RACK1, RADX, RAI14, RALY, RAMAC, RAN, RANBP1, RANBP2, RANBP3, RANGAP1, RAPH1, RARS1, RBBP4, RBBP6, RBBP7, RBIS, RBM10, RBM14, RBM15, RBM17, RBM25, RBM26, RBM27, RBM28, RBM3, RBM33, RBM34, RBM39, RBM4, RBM42, RBMX, RCC1, RCC2, RDX, RECQL, REEP4, RER1, REXO4, RFC2, RFC4, RFLNB, RFT1, RIF1, RIOK1, RIOX2, RNASEH2A, RNF2, RNF20, RNF40, RNGTT, RNMT, RNPS1, RPA1, RPAP3, RPL10, RPL10A, RPL11, RPL12, RPL13, RPL13A, RPL14, RPL15, RPL17, RPL18, RPL18A, RPL19, RPL21, RPL22, RPL23, RPL23A, RPL24, RPL26, RPL27, RPL27A, RPL28, RPL29, RPL3, RPL30, RPL31, RPL32, RPL34, RPL35, RPL35A, RPL36, RPL36AL, RPL37A, RPL38, RPL4, RPL5, RPL6, RPL7, RPL7A, RPL8, RPL9, RPLP0, RPLP2, RPN1, RPN2, RPP30, RPRD1B, RPS10, RPS11, RPS12, RPS13, RPS14, RPS15, RPS15A, RPS16, RPS18, RPS19, RPS19BP1, RPS2, RPS20, RPS21, RPS23, RPS24, RPS25, RPS26, RPS27, RPS28, RPS29, RPS3, RPS3A, RPS4X, RPS5, RPS6, RPS6KA3, RPS7, RPS8, RPS9, RPSA, RRBP1, RRM2, RRP1, RRP12, RRP15, RRP1B, RRP7A, RRP8, RSL1D1, RTCB, RTF2, RTN4, RTRAF, RUVBL1, RUVBL2, S100A11, SAFB, SAFB2, SAP130, SAP30BP, SAR1A, SARNP, SARS2, SART1, SART3, SCAF4, SCAMP3, SCD, SCFD1, SCIN, SCML2, SDAD1, SEC11A, SEC22B, SEC23A, SEC23B, SEC23IP, SEC24A, SEC24B, SEC24C, SEC61A1, SEC61B, SEC63, SEPTIN11, SEPTIN7, SEPTIN8, SEPTIN9, SERBP1, SERPINH1, SET, SETD3, SF1, SF3A1, SF3A3, SF3B1, SF3B2, SF3B3, SF3B6, SFPQ, SFXN1, SGPL1, SH3GL1, SHMT2, SHOC2, SHTN1, SKA1, SKA3, SLAIN2, SLC12A2, SLC16A1, SLC1A5, SLC25A1, SLC25A11, SLC25A13, SLC25A3, SLC25A4, SLC25A5, SLC30A9, SLC33A1, SLC3A2, SLC4A7, SLC7A5, SLC9A1, SLK, SLTM, SLX9, SMAP1, SMAP2, SMARCA4, SMARCA5, SMARCC2, SMARCE1, SMC1A, SMC2, SMC3, SMC4, SMCHD1, SMNDC1, SMU1, SNAP23, SNAP29, SNAPIN, SNCA, SND1, SNRNP200, SNRNP40, SNRNP70, SNRPA1, SNRPB2, SNRPD1, SNRPD2, SNRPD3, SNRPE, SNRPG, SNRPN, SNU13, SNW1, SNX1, SNX2, SON, SPAG9, SPART, SPCS2, SPCS3, SPEN, SPOUT1, SPTAN1, SRCAP, SRP14, SRP68, SRP72, SRPRA, SRPRB, SRRM1, SRRM2, SRSF1, SRSF11, SRSF3, SRSF7, SRSF9, SSB, SSRP1, STAT1, STAU1, STEEP1, STIM1, STIP1, STK26, STMN1, STRAP, STT3A, STT3B, STUB1, STX5, SUB1, SUGP1, SUGP2, SUGT1, SUPT16H, SUPT5H, SURF4, SYAP1, SYNCRIP, SYNJ1, TACC1, TAF15, TAF7, TAGLN2, TARDBP, TARS1, TARS2, TBC1D15, TBC1D20, TBCE, TBL2, TBL3, TCERG1, TCOF1, TCP1, TDRD3, TECR, TES, TEX10, TFCP2, TFIP11, THOC2, THOC6, THRAP3, THUMPD3, THYN1, TIMM50, TIPRL, TJP1, TJP2, TKT, TLN1, TMA16, TMA7, TMCO1, TMED10, TMEM109, TMEM165, TMEM209, TMEM33, TMEM38B, TMPO, TMX1, TNIK, TOMM22, TOMM40, TOP1, TOP2A, TOP2B, TOP3B, TOR1AIP1, TOR1AIP2, TOX4, TP53, TP53BP2, TP53RK, TPD52L2, TPGS1, TPR, TPX2, TRA2B, TRAP1, TRIM2, TRIM25, TRIM28, TRIM9, TRIP12, TRIP13, TRIP6, TRIR, TRMT10C, TRMT112, TRUB1, TSG101, TSLIG3A, TSLIG3B, TSR1, TTC1, TTF2, TUBA1B, TUBB, TUBB2B, TUBB4B, TUBG2, TUFM, TUSC3, TXLNA, TXLNG, TXN, TXNL1, U2AF1, U2AF2, U2SURP, UBA1, UBA2, UBA52, UBAP2, UBAP2L, UBE2I, UBE2J1, UBE2N, UBE2O, UBE2S, UBL4A, UBQLN4, UBXN4, UFD1, UHRF1, UNG, UPF1, UPF3B, UQCRC2, USP10, USP14, USP15, USP36, USP39, USP7, USP8, USP9X, UTP14A, UTP18, UTP20, UTRN, VAMP3, VAPA, VAPB, VARS1, VCL, VCP, VCPIP1, VDAC1, VDAC2, VDAC3, VEZT, VIM, VKORC1L1, VMA12, VMA21, VMA22, VPS37B, VRK1, VRK2, WAC, WAPL, WARS1, WASL, WBP11, WDR11, WDR3, WDR33, WDR36, WDR41, WDR44, WDR46, WDR6, WDR70, WDR82, WDR83, WIPF2, WRNIP1, WWOX, XAB2, XIAP, XPO1, XPOT, XRCC1, XRCC5, XRCC6, XRN1, XRN2, YARS1, YBX1, YBX3, YKT6, YLPM1, YRDC, YTHDC2, YTHDF2, YTHDF3, YWHAE, YY1, ZBTB33, ZC3H11A, ZC3H14, ZC3H15, ZC3H18, ZC3HAV1, ZCCHC8, ZFR, ZFYVE16, ZNF207, ZNF318, ZNF326, ZNF512, ZNF512B, ZNF593, ZNF598, ZNF638, ZNF711, ZNF787, ZNF830, ZYX

Column: 41419_2023_5737_MOESM22_ESM.xlsx-Hit_in_1_condition-Unnamed_1
Caption: a cut-off of p < 0.05. Detailed experimental values are reported in Supplemental Data **7**  Supplementary Dataset 7
Genes (182): ABCD3, ACSL3, ANO6, APEX1, ARL6IP5, ATP13A1, ATP5PB, ATP6AP1, ATP6AP2, ATP6V0A1, BAG6, BAIAP2, BAIAP2L1, BUB3, BUD23, C11orf98, C19orf53, C2CD2L, CAPRIN1, CCDC124, CCDC47, CCDC59, CCDC86, CCNB1, CDC73, CHID1, CHTF8, CHTOP, CIRBP, CISD2, CKAP2, CKAP4, CLCC1, CSNK1A1, CSNK1D, CSNK1E, CUTC, DDOST, DDX17, DDX5, DDX6, DHRS7, DNAJC2, DRG1, EDF1, EGLN1, EMC1, EMC2, EMC3, EMC4, EMD, EMG1, EWSR1, FAU, FSD1, FUS, GNL3, GPAT4, HMGA1, HMOX2, HNRNPU, HNRNPUL2, ILKAP, KHDRBS1, KLF16, KRT2, LRRC47, LUC7L, LUC7L2, LUC7L3, MACO1, MAGT1, MAP7, MCAT, METTL17, MEX3D, MMGT1, MORF4L2, MOSPD2, MPG, MRPL16, MRPL34, MRPL46, MRPL48, MRPL55, MRPS11, MRRF, MVB12A, MYH9, NDUFS4, NGDN, NOP16, NUDT16L1, NUSAP1, PCLAF, PEG10, PGRMC2, PIN4, PNKP, PPIL2, PRPF38B, PTPN1, PUM3, RAMAC, RBM14, RCC1, RCC2, REEP4, RFT1, RNMT, RPL10A, RPL13, RPL17, RPL18, RPL23A, RPL24, RPL26, RPL27, RPL27A, RPL28, RPL30, RPL31, RPL32, RPL34, RPL35, RPL36, RPL37A, RPL8, RPN1, RPN2, RPS14, RPS15, RPS16, RPS18, RPS19, RPS19BP1, RPS26, RPS28, RPS4X, RPS7, RRP12, RRP7A, RRP8, SCD, SEC11A, SEC22B, SLC7A5, SLC9A1, SNRPD3, SNU13, SRP14, SRPRA, SRPRB, STT3B, STUB1, SUPT16H, TARS2, TBC1D20, TMA7, TMEM109, TMEM38B, TMPO, TMX1, TOR1AIP1, TRIM2, TSR1, TUSC3, UBE2S, UBL4A, UBXN4, UTP18, VAPA, VKORC1L1, VMA12, VMA21, VMA22, VPS37B, VRK2, YRDC, YTHDF2, YTHDF3, ZNF787

Column: 41419_2023_5737_MOESM22_ESM.xlsx-Hit_Cste_specific-Unnamed_1; 41419_2023_5737_MOESM22_ESM.xlsx-Cste-specific_vs_SP-TM_alone-Unnamed_6
Caption: a cut-off of p < 0.05. Detailed experimental values are reported in Supplemental Data **7**  Supplementary Dataset 7
Genes (23): ATP5PB, ATP6AP1, ATP6AP2, C2CD2L, CLCC1, DDOST, ILKAP, MACO1, MAGT1, MRPL16, MYH9, NDUFS4, RPN1, RPN2, RRP8, SLC7A5, SNRPD3, STT3B, STUB1, SUPT16H, TARS2, TUSC3, VMA21
